Paper: PMC11521087
Source: Rummagene, which extracts columns of genes from supplementary tables. Genes are given as human symbols even where the study used another organism, and not in the table's order.

Column: medi-103-e40229.nxml-Table_2-Gene_ID
Genes (13): ATP7A, DBT, DCPS, DLAT, DLD, DLST, EIF4E3, GEMIN5, NUDT16, PDHA1, PDHB, SLC31A1, SNUPN
